Paper: PMC1764024
Source: Rummagene, which extracts columns of genes from supplementary tables. Genes are given as human symbols even where the study used another organism, and not in the table's order.

Column: 1471-2164-7-312.nxml--Gene
Caption: Mx3000P® QPCR System (Stratagene, Cedar Creek, TX). Primers were designed using Primer Express software v**1**  Primers sequencesGAPDNMYCSS18L2GHRPIK3R1COPS5LATS2SKP2
Genes (8): COPS5 GAPDH GHR LATS2 MYCN PIK3R1 SKP2 SS18L2
